Paper: PMC11333257
Source: Rummagene, which extracts columns of genes from supplementary tables. Genes are given as human symbols even where the study used another organism, and not in the table's order.

Column: Table_1.xlsx-Supplementary_Table_S1-Supplementary_Table_S1_200_Hypoxia-related_genes
Genes (200): NCAN, PDGFB, PPARGC1A, DDIT3, SDC2, PGK1, GRHPR, PIM1, CCNG2, NFIL3, CCN1, TGFBI, ANKZF1, PGM1, CCN2, XPNPEP1, HOXB9, ANXA2, LALBA, TMEM45A, NR3C1, ENO2, BHLHE40, HDLBP, IER3, SLC6A6, MT1E, CAVIN1, MT2A, PHKG1, PKP1, KLF7, BCL2, MIF, GAPDH, EGFR, P4HA2, GCNT2, GCK, KLF6, DDIT4, PLAUR, ZNF292, CITED2, MXI1, PFKFB3, FAM162A, JUN, DUSP1, ENO1, CHST3, GLRX, EFNA1, TPD52, LDHA, COL5A1, ENO3, SLC37A4, PKLR, TGM2, PRKCA, UGP2, STBD1, GPC4, TES, IRS2, KDM3A, CXCR4, VLDLR, ZFP36, NDRG1, IDS, TNFAIP3, DTNA, PDK3, HEXA, B3GALT6, CDKN1C, LOX, NDST2, PCK1, GAA, CSRP2, TGFB3, ISG20, KDELR3, PGAM2, LARGE1, F3, LXN, PGM2, SLC2A5, GAPDHS, BCAN, ACKR3, ATP7A, SAP30, GYS1, PFKL, AMPD3, HK1, GALK1, PLIN2, FBP1, EXT1, HK2, SULT2B1, SDC3, ERO1A, CAVIN3, VHL, AKAP12, PGF, TPST2, TPBG, PNRC1, B4GALNT2, SIAH2, PPFIA4, EFNA3, PAM, FOSL2, NAGK, NDST1, PYGM, CP, RRAGD, MAFF, CCN5, LDHC, ADM, CAV1, ALDOA, BNIP3L, PRDX5, HMOX1, ALDOC, ANGPTL4, WSB1, HACL2, ALDOB, ETS1, DCN, JMJD6, CA12, TIPARP, GPI, STC1, ADORA2B, NOCT, KLHL24, P4HA1, DPYSL4, SCARB1, SELENBP1, RORA, HAS1, HS3ST1, BRS3, TKTL1, HSPA5, CHST2, IL6, TPI1, SLC2A1, IGFBP1, RBPJ, ATF3, NEDD4L, MAP3K1, SRPX, BTG1, GPC1, SLC25A1, IGFBP3, INHA, MYH9, CDKN1A, FOXO3, ERRFI1, FOS, KIF5A, PLAC8, STC2, GPC3, VEGFA, BGN, PPP1R15A, PPP1R3C, CDKN1B, AK4, SLC2A3, EDN2, S100A4, SERPINE1, CASP6, PFKP, SDC4, GBE1, PDK1

Column: Table_1.xlsx-Supplementary_Table_S3-Supplementary_Table_S3_282_Single-cell_hypoxia-DEGs
Genes (268): GKN1, CD14, S100A9, CDKN1A, LMNA, CXCL8, MS4A7, IL1B, ATF3, MUCL3, CCL4L2, FOSB, COL5A2, GEM, CD83, CTSL, CCDC80, LGALS1, CD99, LIMS1, THBS1, AIF1, COL1A2, AEBP1, BHLHE40, LUM, C5AR1, APLP2, FSTL1, GRN, PGK1, COXFA4L3, TIMP3, COL1A1, CD68, ID3, FOS, TIMP1, PLPP3, ATP6V0C, CXCR4, LAPTM4A, EREG, TMEM176A, NAMPT, PFKFB3, CXCL1, TMEM176B, F3, MGP, DCN, CTSZ, ETS2, DUSP1, SGK1, ANXA1, TPM2, ASAH1, SSR4, KRT19, HMOX1, CPVL, NFKBIA, MARCKS, IER3, ZFAND5, TNFRSF17, NINJ1, COL6A1, REG4, INHBA, COL5A1, HLA-DRB1, C1S, PTGS2, C1R, EFEMP1, S100A11, CCL3L1, COL6A3, PHLDA1, HLA-DRA, IGFBP7, APOE, PPIF, VEGFA, PLEK, C11orf96, MFGE8, COL3A1, GSN, CSTB, EIF4A3, SERPINH1, DERL3, KLF4, FTH1, THY1, NBL1, AREG, LHFPL6, IGLL5, RAB31, IL1RN, CTSC, FCGRT, FTL, ICAM1, CCL20, CCL3, TIMP2, TYROBP, CD79A, SPON2, ZFP36, MAFB, CST3, PPP1R15A, CRIP1, ADIRF, PLIN2, HSPA8, NNMT, AKAP12, CTSB, ALDOA, PIM2, C1QC, ELN, JUNB, TSC22D3, SERPINE1, MYL9, IL7R, GADD45B, SPARC, G0S2, BASP1, VCAN, CITED2, GPNMB, SEC11C, FBN1, NFKBIZ, FILIP1L, MZB1, POSTN, INSIG1, RGCC, FAM177A1, IGFBP5, FN1, IGFBP4, CEBPD, MAFF, TAGLN, LGALS3, S100A4, S100P, OLR1, SLC2A3, MUC5AC, LYZ, CAV1, C1QB, LGMN, FKBP11, CD63, TGFBI, LITAF, TAGLN2, EMP1, SOD3, GAPDH, NR4A3, CHMP1B, FOSL2, CXCL3, AGR2, PLXDC2, COL6A2, EGR1, SOCS3, HLA-DPA1, HLA-DPB1, IFITM1, SERPING1, CTSS, MT2A, MMP2, PSAP, RHOB, S100A8, NPC2, CFD, CCN2, BCL2A1, MCL1, PLTP, SPARCL1, CCL2, SERPINB9, ATP1B3, MFAP4, IGFBP3, IFITM3, TOB1, TNFAIP2, SELENOP, CCN1, SDC2, TNFAIP3, MYADM, PTGER4, HLA-B, PLAC9, FLNA, FCER1G, DSE, GPR183, PLPP1, CEBPB, YBX3, ZFP36L2, S100A10, CALD1, RARRES2, BGN, ZFP36L1, ANXA2, KRT18, NFE2L2, FCGR2A, MS4A6A, PMP22, TFF1, TUBA1A, GLUL, SAT1, PLAT, ANXA5, ACTA2, SRGN, PCOLCE, FBLN1, ABL2, HES1, CXCL2, C3, PNRC1, TM4SF1, PRSS23, PLAUR, JCHAIN, ITM2B, GABARAPL1, COL14A1, VIM, IGFBP6, SOD2, C1QA, LDHA, RTN4, ASPN, ACP5, CSRNP1, ADAMTS1, SERPINF1

Column: Table_1.xlsx-Supplementary_Table_S8-Supplementary_Table_S8_The_DEGs_between_the_high-risk_and_low-risk_group
Genes (911): CSMD3, NSG2, LRRC4C, CPXM2, RNF180, DLK1, TSPAN11, PDE1A, POU4F2, ZFP42, HSPB6, PIRT, LIN28B, DLX3, SHISA3, JAM2, CARTPT, PGM5, FBLN1, JAM3, DPYS, MFAP5, MAP1B, KIF1A, COL3A1, PCDH11Y, FLRT2, IL33R, ADGRB3, TNS1, IRAG1, TPTE, ADAM33, CA6, PTGDS, FNDC1, SCG2, TMEM47, ADAMTS4, GGT5, PTGER3, SLITRK3, ADCYAP1R1, MMP23B, SNAI2, PAH, IL24, SULF1, SLC6A15, ADAMTS8, KLK5, CTSG, COL7A1, ADRB3, TSC22D3, TSHZ3, PLIN1, SPOCK3, GDF6, RYR3, DACT3, NRXN2, ERG, CCN1, ANXA8, TMEM119, CRYAB, SERTM1, CSN2, AFP, NTRK3, TCEAL5, PDZRN4, SERPINB3, ST6GAL2, HSPB8, RIMS1, NEXMIF, AQP12B, DPPA2, RNF182, TSPAN2, FBN1, CD36, FGF2, FOXC2, TFPI2, NR4A3, AKAP12, CPE, DEFA6, DSEL, RNF150, RTL1, PDE2A, TNFAIP6, TNMD, CYP27C1, KCNA1, PURG, SGCA, ARPP21, FBLN2, TENM3, SGCD, OPRPN, MEDAG, ITGBL1, NBPF4, COL6A2, CTNND2, FAT2, SPRR3, SLC5A7, STON1-GTF2A1L, AHSG, CCDC175, GRIK5, PCDH10, FBXL7, HPSE2, ARL14EPL, BEND6, LOXL4, POU3F3, SLC7A14, MAP1A, RCAN2, CYTL1, PTX3, SYNC, CMTM5, SCARF2, EPHA7, REG3G, ARHGEF25, CFC1, LGI4, GLP2R, DHH, PRUNE2, RETN, THBS2, CFL2, PAGE1, FRMD6, CST2, TLL1, TWIST1, RBP2, AVPR2, PDE7B, IGFBP4, DPPA3, CGB5, SSC5D, HSPB3, PTGIS, RSPO2, GDF10, COL2A1, SPARC, PHOX2B, WFDC9, SORCS1, NECAB1, HAND2, DDR2, ANXA1, COL10A1, ZNF385D, PADI1, C8A, THBS1, KCNA4, GALNT15, PRKD1, RERG, AQP12A, CALB1, SYT4, CIDEA, PNLIP, IRX4, GUCY1A1, TACR1, CLPSL2, CCNA1, NLRP3, MUSK, SFRP4, SLIT2, PAGE5, PKNOX2, HS6ST3, PLA2G5, COL1A2, SERPINA7, MAGEB1, SYNPO2, GHR, ARC, MAGEC2, LTBP2, FGB, KPRP, CRLF1, CCDC80, GALR1, GABBR2, LY6G6F, PGA4, ANTXR1, DLC1, EPGN, FMO2, ITGA11, NDN, NGB, ATP1A2, KRTAP2-3, CYP3A4, FAM25A, CSF2, FMR1NB, WDR87, MCEMP1, CNTN2, MSC, GREM2, EVX1, PHYHIP, PRND, HAO1, ADCY5, PI15, KCNA5, HMX3, DUSP1, COL6A3, ERICH2, ABCA6, TAC1, LGALS7B, HSPB2, FAT3, KRTAP3-2, SVEP1, CSDC2, CPXM1, PEG3, RBPMS2, GPR88, GRIA2, PAGE2, THRSP, COL8A2, CCN5, BARX1, TMEM100, LAMP5, MMP16, MRGPRF, APOH, ADCYAP1, SYNM, SERPINB2, IL1A, ABCC9, DOK5, PHOX2A, COL1A1, EVC, EBF2, REG1B, NOTUM, PRIMA1, S100A2, FN1, ADAMTSL1, PODN, PRSS56, NPAS4, STON1, SMYD1, GSTM5, APOA2, ABCA9, ELN, SV2B, MYBPHL, CCL23, SERTM2, CHRDL1, NALCN, CRNN, ACTG2, CFHR1, S100A8, CCL7, ST6GALNAC5, IRX1, KCNJ18, NOX1, TAGLN, STATH, NEFL, GABRA4, NHSL2, FAM124B, CLMP, VIP, SCNN1G, TWIST2, FAM9C, FRRS1L, CCL19, ANGPTL1, KRT81, EGR2, AXIN2, PI16, CORO2B, ADRA1B, EPYC, CNN1, THBS4, PYGM, DPYSL3, MMP13, GHRL, TRABD2B, CYP1A1, LGI1, SELE, GFRA1, SELP, KCNE4, SLC5A12, MFAP4, PDLIM3, PTCHD1, APOC3, MORN5, ARHGAP20, LCN15, CTCFL, INMT, CD109, HSD3B1, CCDC136, PGA5, FHL1, GEM, TIMP2, PPY, POPDC2, GUCA2A, DNAJB5, TDRD12, PLCXD3, CLDN11, SLITRK2, CD300LG, MYLK, AXL, KRT40, FAM43B, MAGEA4, GPR78, DDN, RSPO3, LRRN4CL, PROX1, CNTNAP1, HMCN1, CDHR1, AMPH, GLT8D2, GABRP, ADGRD1, CLIP3, NACAD, F2RL3, CYP24A1, ANK2, APOA5, TNC, LMOD1, MAPK10, VIPR2, INA, EFS, KRT16, RTL3, SBSN, AGTR1, PTPRN, KCNQ2, CHRM2, EGR3, COL5A1, NTS, IGFN1, NUDT10, P4HA3, GABRA5, CT45A10, LYVE1, OGN, CGB8, GLIS1, LHFPL6, MGP, RASSF8, CAPNS2, TLX3, DCN, CYP17A1, HTR1E, VCAN, ANGPTL7, ISM1, PAMR1, LGSN, OBP2B, FHL5, AKR1C4, SCN4B, DPT, CCN2, BCHE, PALM2AKAP2, ADH7, CDH11, GAS7, GTSF1, GCG, LY6G6D, CXCL12, STAC2, KDM4F, KCNS2, LMO1, FCER1A, STMN2, AHNAK2, PLIN4, KRT78, ENOX1, GSTA2, KRTAP3-1, DDX53, ANGPTL4, AGTR2, SRPX2, MEOX2, ADAMTS16, GAS1, KRT14, PDGFRB, PPP1R12B, BGN, FAM107A, FAP, EFEMP1, MMP19, WNT9A, SLURP1, CLXN, MAGEL2, ADAM12, ALDH1A2, FXYD4, PLN, AOC3, KLHL4, LOX, FOSB, CLCA2, CILP2, CDO1, ALB, UPK3A, ZNF474, FGF10, COL14A1, EMP1, TENM2, GRIA1, BICC1, AR, DEFB4A, APOBEC3A, MC2R, NOG, CRCT1, VSTM4, CHIA, HSD11B1, KRTAP5-5, ADIPOQ, KLF9, RPRM, EMILIN1, SEZ6L, PENK, FCAR, PRICKLE1, TP63, NKX6-1, MPDZ, FLNC, LIPF, PCOLCE2, NIBAN1, CRISP3, KERA, COL8A1, NEGR1, ATP4A, SP5, SLIT3, INHBA, TMOD1, NOX4, NCAM2, SPON1, SFRP1, NPR3, LRRC17, MAS1L, KCNMA1, DSC3, CCL20, PCDHGA12, ACTN2, CTSK, GRIK3, PTGFR, ISLR, LBX1, SLITRK4, CCL21, KCND2, C7, EBF3, NOS1, SERPINE1, GRPR, CPB1, IGF1, S100A12, CYP7B1, SAGE1, PDGFRL, CTNNA3, CA1, GPR87, ACTA2, DBX2, DCLK1, SAA4, F13A1, MAB21L2, PRRX1, JPH2, OSM, GFI1B, ZFHX4, PDZD4, GC, SLC7A3, DEFB121, PLXDC2, STUM, LGALS12, ADAMTS1, CRISPLD2, ZNF423, BAALC, SSX1, SPARCL1, FERMT2, ITGA5, SP9, ACTC1, GREM1, MMRN1, KIAA0408, SPRR2D, SERPINF1, BOC, GPIHBP1, ORM1, EPHA6, SPINK7, IL17C, SPX, MLNR, GPX3, CMA1, SPRR1B, AOX1, CDH12, COL9A3, SERPINB11, SV2C, CLDN8, COL12A1, ITGA8, XIRP1, SUSD5, IL1R1, IL11, FBLN5, WNT7A, CCKAR, TMPRSS11D, TMEM59L, LCN2, RELN, STC1, RORB, BHLHE22, MAGEE2, HTRA3, ASCL5, CD300E, RBMS3, ATP4B, SORBS1, CADM3, DKK4, NRK, PCDHGB7, SLC2A4, TTPA, FIBIN, OMD, BLID, NID2, OLFML2B, CCN4, CFHR4, IGSF10, KRT17, OLFM3, RBFOX3, MMP2, CYP1B1, TUBA3C, PDILT, ADAMTSL3, COL5A2, BDKRB1, CEL, PROK1, MYH11, PGR, TMEM35A, ZCCHC24, SMOC2, IGFBP5, CNKSR2, HTR4, SLC6A18, PHLDB2, CRTAC1, SYNDIG1, SORCS2, SLC10A6, KRT5, NUDT11, MSRB3, NRXN3, TIPE3, CH25H, IGFBP6, PMP2, MUC22, TCF23, TYRP1, MRC2, DES, OR10W1, MAMDC2, PGA3, NPY, SCN7A, FGF7, GPR15, GABRA3, ZBTB16, VCX3A, IVL, HOXA9, NT5C1A, ADH1B, NLGN4Y, DLX1, SCEL, XAGE2, NEUROD4, ATP2B3, TMEM252, C1QTNF7, EREG, SHISA9, FIBCD1, ADCY2, PTHLH, PRELP, ASCL2, NEXN, DCX, FILIP1, PLPPR4, CHRDL2, CALD1, HAS1, HSPA6, DSG3, LOXHD1, ZNF521, CNTN1, NXPH3, GNAO1, TRARG1, DPP6, ABCA8, MMP3, KCNK2, GXYLT2, KCNK3, NTNG1, FXYD1, MOXD1, ASB5, MMP8, KCNJ8, KRT4, NPR1, GLI3, FCN1, WDR17, PDE1B, ZIC1, LUM, KIRREL3, NKX2-5, LEFTY2, KCNB1, SLC18A3, SERPINB4, BMPER, PABPC5, VEGFD, PAEP, MYF6, FLG, APCDD1L, CST6, PDPN, GPM6A, POSTN, ZFPM2, RSPO1, KCTD8, THSD7B, FPR1, PRSS41, BNC2, OR2B11, CXCL8, FMO1, LRFN5, CPZ, HSPB7, PER1, PPBP, SCRG1, RGS4, FSTL1, UGT1A8, MUC16, GLI1, ABI3BP, CDH19, UCN2, HAS2, PSD, BHMT2, ADAMTS10, PEBP4, NAP1L3, FAM180A, NAV3, SCNN1B, KCNMB1, SPRR1A, MYL9, NKX1-2, NRXN1, IGFL2, NRP2, MLXIPL, FBXO32, CLEC2L, TIMP3, FTHL17, GFPT2, CGB3, NGFR, LAMA2, PLXNA4, SFRP2, GLIPR1, AARD, TNXB, FGG, SDR9C7, TBX4, MAGEA9, HEYL, ADGRA2, TMTC1, CDH9, MYOC, S1PR1, NRG3, MMP1, ACKR1, OR51B4, ANGPTL2, TAFA4, SRPX, FLNA, ADAMTS2, VCX2, NKX3-2, CNGA3, MAL, SLC35F1, PTPRO, SLC30A2, KRTDAP, CASQ2, CHRNA3, PASD1, KRT31, FGF5, SPRR2A, CLEC4G, PHF24, NPTX2, TCEAL7, AKT3, IL6, ENTPD8, SOX15, PRG4, LCE3E, GAST, AEBP1, PNMA6E, HTR2A, STMN4, SHISAL1, FABP4, BMP3, CPEB1, NCAM1, KRT6A, THSD7A, TENM4, PRICKLE2, DCAF12L1, COLEC12, FXYD6, CAV1, LRRC55, SERPINA9, FGA, METTL24, MYOCD, BNC1, TGFB3, LRRC32, NTM, NNMT, GASK1A, DAPL1, PMFBP1, GSDMC, LILRA4, PLP1, SCN2B, RGMA, ROR2, CASQ1, ANXA8L1, PSG4, GALNT13, DGKI, CRIPTO, IGFL4, LDB3, CILP, CXCL6, VGLL3
